Source: Rummagene, which extracts columns of genes from supplementary tables. Genes are given as human symbols even where the study used another organism, and not in the table's order.

Genes (66): ABCA12, BMX, CABP7, CCDC68, CCL26, CDH12, CDH18, CHD5, COL28A1, CORIN, EDARADD, GFAP, GPR101, GRID2, GRM8, HAPLN1, ID3, IFI6, IFITM3, INSM2, ISG15, KCNE3, KCNQ3, KIAA0040, KL, KLHDC4, LDB3, LRRC7, LUZP2, LYPD1, MAOB, MMP11, MTHFD2, MX1, MX2, MYO15A, NDC80, OAS1, OAS2, OSBP2, PHGDH, PLD5, PLEKHS1, PLS3, PLSCR5, PRC1, PSPH, RAB27B, RLN3, RSAD2, RTP4, SCIN, SEC14L5, SEZ6L, SLC2A4, SLC7A11, ST14, STAC2, STK32A, TAFA3, TENT5A, TENT5C, TFPI, THSD7A, VIP, VPREB3
Column: Table_2.xlsx-DEGs_in_BB_F_vs_BB_L-Unnamed_12
Caption: upregulated and 15 downregulated were screened between BB_F and BB_L ( Figure 2A and **Supplementary Table S2**)  The results of differentially expressed mRNAs and lncRNAs  Click here for additional data file

Genes (37): ADAMTS14, AK5, ANKRD23, CDK14, CEMIP, CENPF, CHRNA7, CLDN1, COL28A1, FBN3, FMOD, FNDC1, FTL, GRID2, GRID2IP, GRM1, HEYL, HMMR, IGFBP3, ITGBL1, MPND, MTNR1A, MYB, OTOS, PARD6A, PLCE1, RPS23, RPS29, SFRP4, SIK1, SLC1A4, SLC38A11, SLIT1, SORCS1, ST14, TOP2A, TPSB2
Column: Table_2.xlsx-DEGs_in_WW_F_vs_WW_L-Unnamed_12

Genes (22): ADAMTS14, BEST3, BMX, CALY, CDH12, COL25A1, COL28A1, COL5A2, FBN3, GAD2, GRM8, INSM2, KCNQ3, LDB3, LRRC7, NAP1L2, PGF, SDHD, SEZ6L, SPON1, TAC1, WNT11
Column: Table_2.xlsx-DEGs_in_BB_F_vs_WW_F-Unnamed_12

Genes (10): ABAT, ENPP6, EPHA7, GABRG1, GRM1, LRP2, LRRC7, PCSK1, SLIT1, SORCS1
Column: Table_2.xlsx-DEGs_in_BB_L_vs_WW_L-Unnamed_12

Genes (197): AANAT, ABCD4, AGRN, ANKRD45, APPBP2, ARHGAP6, ARHGEF26, ATP2A1, ATP8A1, ATXN2L, B2M, BAIAP2, BBS5, BRCA1, CALCOCO2, CCDC50, CCDC71, CD109, CDCA2, CDH13, CDK2, CHD3, CHRM5, CNN2, CNST, COL24A1, COPS2, CORIN, CPT1A, CRABP2, CREB5, CRLF1, CTSK, CUL4B, CYGB, CYTH2, DCAF6, DCTN5, DDX59, DIMT1, DKK4, DPP8, EAF2, EEF2, EFNA4, EIF3J, ELL2, ESCO2, FBXO4, FGFR2, FNDC1, FNDC9, GAL, GALK2, GARIN2, GET1, GLDN, GPR135, GPR171, GPR180, GRID2, GRIN2D, GRWD1, GTF2H1, GUCY2C, HEY1, HHLA1, HMGXB4, HPX, HRK, HYI, ID1, ID3, IHO1, IRF7, ITGAV, ITGB1, JAM3, JDP2, KANK1, KCNJ14, KCNQ3, KCNQ5, KDELR1, KIF14, KIF15, KLHDC8B, KLHL41, KPNA1, LAMB2, LAT, LDB3, LIFR, LIPH, LMTK3, LNPEP, MAN2A1, MAOB, MARCKSL1, MCL1, MFF, MMP11, MPP3, MS4A8, MXRA7, MYB, MYO5B, NEXMIF, NFATC2IP, NNT, NRP1, NXPE2, OBSCN, OC90, ONECUT2, OTULINL, PADI6, PAX5, PCOLCE2, PCP4L1, PIN1, PIR, PLSCR1, PRND, PRSS36, PSME1, PTPN18, RAB27B, RABEP2, RAPH1, RCVRN, RD3, REEP4, RERG, RFX3, RGS7, RHBDF2, RHBDL1, RNASE4, RNF112, RNF144B, RPL18, RPL27, RPS4X, S100A14, SACK1E, SAMD12, SEMA3A, SEZ6L, SH2B1, SLC15A2, SLC7A10, SMYD3, SNIP1, SNRPA1, SNX7, SORD, SOX21, SPACA4, SPARCL1, SPATA20, SPHK2, SPNS1, ST6GALNAC1, ST6GALNAC2, STAMBP, SULT2B1, SUMO3, SYNGR4, TAX1BP1, TENT2, TENT5B, TFB2M, TGDS, THRA, TICRR, TLL2, TMEM132B, TMEM208, TMEM212, TMEM63A, TRIM9, TSPYL2, TSPYL5, TUFM, TXNDC15, UBE2U, UNC93A, UROD, USP19, USP4, VNN1, VPS37D, VPS39, VSTM2A, WBP1, ZDHHC2
Column: Table_5.xlsx-BB_F_vs_BB_L-Unnamed_6
Caption: genes, and 28 novel lncRNAs corresponded to 189 target genes ( Figure 4A and **Supplementary Table S5**)  The lncRNAs-mRNAs network  Click here for additional data file

Genes (59): AIF1L, ANKRD45, ANKRD50, ARTN, ATG10, ATP6V0B, B4GALT2, BHMT, CCDC24, CD96, CDK2, CEL, CELA1, CEP135, CEP76, CLDN1, CLDN16, DIMT1, DKK4, DPH2, DUSP1, EIF5, EMD, EXO1, FBXO4, FMOD, GJB5, GRID2, HEXIM1, IER2, IER5, IPO13, JMY, JUNB, KCNQ5, LRRTM4, LYSMD3, MAP1LC3C, MIOX, MSH3, NEURL1, PARD6A, PDCD5, PNLDC1, POLR3G, PRDM2, PSMG2, RAB30, RASD2, RETSAT, SIK1, SLC12A1, SLC6A9, SMIM8, SPIRE1, SPRYD3, UNC93A, VEGFA, WDR64
Column: Table_5.xlsx-WW_F_vs_WW_L-Unnamed_6
Caption: genes, and 28 novel lncRNAs corresponded to 189 target genes ( Figure 4A and **Supplementary Table S5**)  The lncRNAs-mRNAs network  Click here for additional data file

Genes (80): AGPAT4, AMN1, ANKRD50, ARPC1B, B4GALNT3, BBS10, CALCOCO2, CCDC77, CCND3, CD96, CDK2, CRYBA2, CUX1, CWC15, DEGS2, DIMT1, DNAL4, DPP9, EPHA10, ETFBKMT, FBXL12, FIBP, FKBP4, GPX3, GREB1, GRIN2A, HDGF, HHLA1, HIPK1, HLF, IL18BP, INPP5D, IRAK2, IRF2BPL, IRF7, ITPKC, JUP, KAT2A, KCNH7, KCNQ3, KCTD17, KLHL21, KPNA1, KRT2, MAOB, MYDGF, OGDHL, OLFML3, PAX5, PCSK1N, PI15, PIN1, POLDIP2, PRICKLE2, REEP4, REEP5, RRAD, S100A16, S100A2, S100A3, S100A4, S100A5, SEZ6L, SEZ6L2, SLC12A1, SMIM8, SMYD3, SNRPB2, SNX7, SRP19, TIPE1, TMCO4, TSPAN7, TUBA8, UNC93A, VAMP2, VNN1, ZDHHC16, ZMAT4, ZNF205
Column: Table_5.xlsx-BB_F_vs_WW_F-Unnamed_6
Caption: genes, and 28 novel lncRNAs corresponded to 189 target genes ( Figure 4A and **Supplementary Table S5**)  The lncRNAs-mRNAs network  Click here for additional data file

Genes (122): ACKR3, ACYP2, ADAM33, ADGRF3, AGPAT1, AMER1, ANKFY1, ANKRD45, AP3B2, AQP10, ARHGAP21, ARHGEF26, ARK2C, ASTE1, ATOX1, ATP9A, BBS5, BZW2, CAPN2, CAPRIN2, CCDC71, CD109, CD1D, CFL2, CHERP, CIC, CLMP, DCTN4, DEGS2, DISP3, ELF3, ENDOD1, FAM193A, FAM3D, FBXO4, FCGRT, FGF11, FNDC1, FSD2, G3BP1, GBGT1, GNA13, GPC4, HERPUD1, HLCS, IBA57, ICA1, IGDCC4, IHO1, IRX3, KCNQ5, KCNRG, KCTD15, KLHDC8B, KLHL41, LAMB2, LCN9, LMAN2L, LYN, MEIOSIN, MLEC, MRPL46, MTHFD2, MYCN, MYOZ3, NEO1, NFATC4, NR5A1, NUAK1, OXT, PHF11, PHLDB3, PHYKPL, PML, POU2F1, PP2D1, PPT1, PRKAG3, PRRC2B, RAB10, RAB27B, RBM22, RPLP1, SCP2D1, SELENON, SEMA4D, SEPTIN10, SETD3, SFTPC, SH3RF3, SIVA1, SLC12A3, SLC39A2, SLC41A3, SMAD3, SMCR8, SMIM3, SNRPA1, SOWAHC, SPARC, SPARCL1, SPRED2, SPRY1, SRC, ST6GALNAC2, STARD5, STK32A, SUSD3, SYNPO, TATDN1, TCTN3, TGFB1, TMEM132B, TTC8, USP19, USP4, VCAN, WHAMM, YAP1, ZBTB4, ZNF296, ZWINT
Column: Table_5.xlsx-BB_L_vs_WW_L-Unnamed_6
Caption: genes, and 28 novel lncRNAs corresponded to 189 target genes ( Figure 4A and **Supplementary Table S5**)  The lncRNAs-mRNAs network  Click here for additional data file

Paper: PMC8844552
